Paper: PMC8707770
Source: Rummagene, which extracts columns of genes from supplementary tables. Genes are given as human symbols even where the study used another organism, and not in the table's order.

Column: ijms-22-13529.nxml--Unnamed_0
Caption: trials showed incompatible results of the associations between the serum adipokine levels and diseases (**Table 1**)  Summary of the human studies for the association of adipokine levels with cardiometabolic parametersPCCCCSRCNRIPCCS
Genes (5): C1QL3, SFRP5, C1QTNF3, C1QTNF12, C1QTNF9
